Gene lists read by software from the paper's tables and supplementary files (Rummagene). Names were converted to human gene symbols, whatever the organism studied; row order is not kept.

Genes (262): ABTB1, ACBD7, ADISSP, ADORA1, AFG2A, AHNAK, ALDH1A3, ANGPT2, ANKH, ANKRD22, ANKRD37, ANP32E, ANTXR1, APPBP2, ARAP2, ARHGEF18, ARL6IP6, ATP1A2, ATP2B1, ATP8B1, AUNIP, AURKB, BCAP29, BCL10, BCL2, BCL2L12, BRIP1, BTG2, C21orf58, CBX2, CCDC15, CCDC34, CCNF, CCP110, CCSAP, CDC25B, CDC45, CDCA4, CDCA7L, CDCA8, CDK2, CDKN2C, CENPA, CENPH, CEP128, CEP152, CEP55, CEP72, CHAF1B, CHEK2, CHTF18, CIT, CKAP2, CKS1B, CKS2, CLDN15, CLDN5, CLSPN, COQ3, CPEB3, CXCL8, CYB561D1, CYP2U1, DAPK2, DBF4, DBF4B, DDX11, DEPDC1, DFFB, DHRS2, DMBX1, DNMT3B, DPF1, DSC2, DTL, E2F1, E2F2, E2F7, EEIG2, EFNB2, EVC, EZH2, FAM81A, FANCE, FBXO5, FGD4, FKBP5, FOXC1, FOXM1, FUS, GBP3, GPR137B, GPSM2, GREB1, GTSE1, HASPIN, HAUS5, HAUS6, HBP1, HELLS, HLA-E, HLF, HMGB1, INCENP, IQGAP1, IQGAP3, ITGA2, KDM2B, KIAA0513, KIF11, KIF14, KIF18A, KIF1B, KIF20B, KLK6, KRT10, LEPROT, LFNG, LHFPL2, LIFR, LIN7A, LIN9, LMO2, LRIG1, LRRK1, LXN, MAP3K14, MAP3K20, MATN3, MCM4, MCM5, MCM8, MCMBP, MDC1, MIS18A, MKI67, MKLN1, MMP16, MMS22L, MSMO1, MTBP, MXD3, MYB, MYBL2, MYNN, MYO1D, MYO5B, NASP, NAV3, NBL1, NBR1, NEIL3, NRM, NSD2, NUP54, NUSAP1, OAS3, OPHN1, OSBPL3, PACSIN1, PAEP, PCLAF, PCNA, PDK3, PDSS1, PFAS, PHF19, PHTF2, PIGW, PIMREG, PKMYT1, PKNOX2, PKP4, PLAC1, PLCH1, PLEKHB2, PODXL, POLQ, POLR3G, PPARA, PPIH, PPP1R14C, PRPF38A, PRR11, PRR3, PSMC3IP, PSRC1, PTPN21, RAB11FIP1, RAD18, RAD51, RAPH1, RASD1, RASL11A, RBL1, RFC2, RFLNB, RFWD3, RGMB, RGS2, RGS3, RNASEL, RNF138, RPS6KA1, RTTN, SAMD13, SCARA3, SCML2, SERPINB8, SESN1, SH3GLB1, SKA1, SKA3, SLC16A10, SLC16A14, SLC18B1, SLC25A19, SLC2A4, SLC31A2, SLC41A1, SLC7A2, SLITRK3, SP4, SPDL1, SPECC1, SRSF7, SSX2, SSX4, ST7, STK17B, STMN1, TACC3, TANC1, TBC1D2, TBC1D8, TCF19, TCOF1, TERT, TFAP4, TGFBR2, TGM3, TICRR, TIPARP, TK1, TLCD4, TMEM100, TNFAIP3, TP53INP2, TPX2, TRAIP, TRIM59, TRIP13, TRPV6, TUB, UHRF1, UNG, WDFY2, WDR76, WWC2, XRCC3, ZNF367, ZNF530
Column: 1476-4598-10-58-S7.XLSX-Sheet1-GENE_SYMBOL
Caption: of miRNAs identified are up regulated by T and 1,25(OH)2D3 additively, including miR-29ab and miR-3**7**  Additional file 7miRNA targeted that are differentially regulated by T and 1,25(OH)2D3 in LNCaP cells after 48 h of treatment. Down regulated mRNAs/miRNAs are shaded in green and up regulated mRNAs/miRNAs are shaded in red  Click here for file

Genes (1070): ABCA12, ABCC1, ABCD3, ABHD16B, ABHD3, ABL1, ABTB1, ACBD4, ACBD7, ACKR3, ACOT11, ACOX2, ACOX3, ACSL3, ACSS3, ACTA1, ACTA2, ACTG2, ADAM2, ADAM22, ADGRB2, ADISSP, ADORA1, ADORA2B, AFF3, AFG2A, AGR2, AHNAK, AKAP12, AKR1C1, ALDH1A3, ALDH4A1, ALKBH2, ALOX15B, ALPK2, ALPK3, ALS2CL, AMACR, ANGPT2, ANK1, ANKH, ANKRD22, ANKRD37, ANLN, ANO10, ANP32E, ANTXR1, ANXA2, ANXA3, APH1B, APOBEC3B, APOF, APOL1, APPBP2, ARAP2, ARG1, ARHGAP11A, ARHGAP19, ARHGEF18, ARHGEF39, ARL6IP6, ARMC7, ARPC1B, ARRDC3, ARSA, ASF1B, ASNSD1, ASPH, ASPM, ASRGL1, ATAD5, ATF3, ATOSB, ATP1A2, ATP1B1, ATP23, ATP2B1, ATP8A1, ATXN7L2, AUNIP, AURKA, AURKB, B3GALT4, B3GNT2, BARD1, BAX, BCAP29, BCAS1, BCHE, BCL10, BCL2, BCL2L12, BDKRB1, BICDL1, BIRC3, BIRC5, BLM, BMPR1B, BRCA1, BRCA2, BRIP1, BRIX1, BTG2, BUB1, BUB1B, C18orf54, C1orf21, C21orf58, C9orf40, CAB39L, CACNG4, CADPS2, CAMK1D, CAPN12, CAPN2, CARD6, CARMIL1, CASTOR1, CAVIN1, CBLL1, CBLN2, CBX2, CCDC14, CCDC15, CCDC18, CCDC24, CCDC34, CCDC85A, CCL8, CCNA2, CCNB1, CCNE2, CCNF, CCP110, CCSAP, CD14, CD24, CD274, CD59, CD68, CD7, CD82, CDC20, CDC25B, CDC25C, CDC42EP3, CDC45, CDC6, CDCA2, CDCA3, CDCA4, CDCA5, CDCA7, CDCA7L, CDCA8, CDK2, CDKN2B, CDKN2C, CDKN2D, CDKN3, CDRT4, CDT1, CEBPD, CEL, CENPA, CENPE, CENPF, CENPH, CENPI, CENPK, CENPL, CENPM, CENPQ, CENPU, CENPW, CEP128, CEP152, CEP350, CEP55, CEP57L1, CEP63, CEP72, CEP78, CHAC2, CHAF1A, CHAF1B, CHEK2, CHPF, CHRM3, CHRNA2, CHRNE, CHTF18, CIP2A, CIT, CKAP2, CKAP2L, CKLF, CKS1B, CKS2, CLCN1, CLDN12, CLDN8, CLEC3B, CLIP4, CLMN, CLSPN, CMSS1, CNIH2, CNN2, COLEC12, COPRS, COQ3, COX7B2, CPAP, CPEB2, CPEB3, CREB3, CREB3L1, CRYAB, CSE1L, CSF1, CSGALNACT1, CSRNP1, CTNNA2, CTSV, CTU2, CXADR, CXCL11, CXCL8, CXCR4, CYB561D1, CYB561D2, CYP11A1, CYP24A1, CYP2A6, CYP2A7, CYP2S1, CYP2U1, CYP3A5, CYSTM1, DAPK1, DAPK2, DBF4, DBF4B, DDB2, DDX11, DDX39A, DEK, DENND1C, DEPDC1, DEPDC1B, DEPP1, DFFB, DGKA, DGKH, DHRS2, DHRS3, DIAPH3, DIS3L2, DISP1, DLGAP5, DMBX1, DMGDH, DNA2, DNAJB14, DNAJC3, DNAJC9, DND1, DNMT1, DNMT3B, DOCK8, DOK4, DONSON, DPF1, DRC11, DSC1, DSC2, DSCC1, DSEL, DTL, DTYMK, DUOX1, DUSP1, DUSP5, DUSP7, DUT, DYNC2I2, DYSF, E2F1, E2F2, E2F7, E2F8, ECT2, EDN1, EFNB2, EGF, EGFR, EGLN2, EGR1, ELF1, ELF3, ELMO2, EME1, EMP1, ENTPD8, ENTREP1, EPB41L3, EPHA1, EPHB6, EPS8L1, ERCC6L, ERO1A, ERRFI1, ESCO2, ESPL1, EVA1B, EVC, EXO1, EXO5, EXOSC2, EXOSC8, EXOSC9, EZH2, F5, FADS1, FAM110C, FAM111B, FAM156A, FAM216A, FAM81A, FANCA, FANCB, FANCC, FANCD2, FANCE, FANCG, FANCI, FAR2, FBLIM1, FBXO4, FBXO5, FEN1, FGD4, FGFR2, FGL1, FHL2, FIGNL1, FIRRM, FKBP1B, FKBP5, FMO4, FMO5, FOS, FOXC1, FOXD4, FOXD4L3, FOXM1, FOXO4, FPR1, FREM1, FRMPD2, FUS, FUT3, FXYD3, FZD5, G2E3, G6PD, GADD45B, GADD45G, GAL, GALNT18, GART, GAS2L3, GASK1B, GBP1, GBP2, GBP3, GDPD3, GEMIN4, GEN1, GGH, GGTLC1, GGTLC2, GINS2, GINS3, GJB2, GLA, GLIPR2, GLUD1, GLUD2, GMNN, GNMT, GPC6, GPLD1, GPR137B, GPR143, GPR153, GPR19, GPR37L1, GPSM2, GPX2, GREB1, GRK5, GSN, GSTM1, GSTM2, GTSE1, H1-5, H2AC16, H2AX, H2BC17, H2BC5, H3C1, H3C4, H4C3, H4C8, HASPIN, HAUS4, HAUS5, HAUS6, HAUS8, HBEGF, HBP1, HDAC11, HDDC2, HECW2, HELLS, HEPACAM, HEPN1, HES1, HES2, HHIPL2, HIBCH, HIPK2, HIRIP3, HJURP, HLA-E, HLF, HMGB1, HMGB2, HMGCS1, HMMR, HMOX1, HNRNPA1, HOXA5, HPGD, HPRT1, HRCT1, HROB, HSD11B2, HSD17B11, HSD17B2, HSD3B1, HSH2D, HSPB8, HTR2C, HTRA2, IFI35, IGF1R, IGFBP1, IGSF9, IKBKE, IL17RA, IL17RB, IL2RG, IL32, IL4R, IL6ST, INCENP, INSIG1, INSIG2, IQGAP3, IRF7, ISG20, ISX, ITGA2, ITGA3, ITGB6, ITPKC, ITPR1, IYD, JMY, KCND2, KCND3, KCNH2, KCNH6, KCNJ1, KCNK5, KCNMB4, KCNN2, KDELR3, KDM2B, KIAA0513, KIF11, KIF14, KIF15, KIF18A, KIF18B, KIF1B, KIF20A, KIF20B, KIF23, KIF24, KIF2C, KIF4A, KIF7, KIFC1, KLF5, KLK2, KLK6, KNL1, KNSTRN, KNTC1, KPNA2, KREMEN1, KRT10, KRT16, KRT2, KRT80, LAMB3, LAT2, LBR, LCORL, LEPROT, LFNG, LGALS9, LGALS9C, LHFPL2, LHX4, LIFR, LIG1, LIMS1, LIN7A, LIN9, LMNB1, LMO2, LRFN2, LRIG1, LRP10, LRR1, LRRC45, LRRC8A, LRRK1, LRRN1, LSS, LUZP2, LXN, LY96, LYAR, MAD2L1, MAFF, MALT1, MAP3K10, MAP3K14, MAP3K20, MAPK11, MARCHF11, MAST4, MATN3, MCM10, MCM2, MCM3, MCM4, MCM5, MCM6, MCM7, MCM8, MCMBP, MDC1, MEGF6, MELK, MERTK, MEX3A, MFSD6, MGLL, MGME1, MICAL1, MICOS10, MINPP1, MIS18A, MIS18BP1, MKI67, MKLN1, MKS1, MMP12, MMP16, MMS22L, MND1, MNMIP1, MNS1, MOGAT2, MOSMO, MPRIP, MSH5, MSMO1, MSRB3, MT1X, MTBP, MTFR2, MTHFR, MTURN, MVP, MXD3, MYB, MYBL2, MYBPC1, MYC, MYCL, MYL7, MYL9, MYLK, MYNN, MYO19, MYO1D, MYO5B, NAMPT, NAP1L5, NASP, NAT1, NAT2, NAV3, NBL1, NCAPG2, NCAPH, NDC80, NDE1, NEIL3, NEK2, NETO1, NIF3L1, NLRC5, NLRP5, NMNAT2, NMU, NOL4L, NOP58, NOPCHAP1, NOX1, NPM1, NPPC, NR2C2AP, NR4A1, NRM, NSD2, NTNG2, NUCB2, NUDT1, NUDT18, NUF2, NUP107, NUP155, NUP35, NUP37, NUP54, NUSAP1, OAS1, OAS3, ODAM, OIP5, OLAH, OPHN1, OPTN, ORC1, ORC6, ORM1, ORM2, OSBPL1A, OSBPL7, OSGIN1, OSR2, OTUD7B, OTULINL, PACS1, PACSIN1, PAEP, PAK1IP1, PARP2, PARPBP, PAX1, PBK, PCDH1, PCDHGA5, PCLAF, PCNA, PCSK6, PCTP, PDE3A, PDK3, PDLIM2, PDSS1, PDZK1IP1, PEBP4, PEX13, PFAS, PFKFB2, PGC, PGM3, PGPEP1, PHF1, PHF19, PHGR1, PHTF2, PHYKPL, PIAS1, PIDD1, PIF1, PIGW, PIK3IP1, PIMREG, PKMYT1, PKNOX2, PKP2, PKP4, PLAAT4, PLAC1, PLAUR, PLCD3, PLCH1, PLD2, PLEKHA6, PLEKHB2, PLEKHG6, PLK1, PLK4, PLLP, PLXNA3, PMCH, PNLIP, POC1A, PODXL, POLA2, POLD1, POLE2, POLQ, POLR3G, POTEB, POTEC, POTEE, POTEG, POTEM, POU2AF3, PPARA, PPFIBP2, PPIC, PPIH, PPL, PPP1CB, PPP1R14C, PPP2R3B, PPP2R5B, PRC1, PRIM1, PRIMA1, PRKD1, PRODH, PROSER2, PRPF38A, PRR11, PRR16, PRR3, PRSS22, PRSS23, PSMB10, PSMC3IP, PSRC1, PTPN21, PTPRM, PTPRN2, PTTG1, PTTG2, QSOX1, RAB11FIP1, RAB23, RAB4B, RACGAP1, RAD18, RAD51, RAD51AP1, RAD51C, RAD54L, RAI14, RAI2, RALGAPA2, RAMP1, RAPH1, RASD1, RASL11A, RASL11B, RBBP8, RBL1, RBMXL1, RCAN1, RCCD1, RDM1, RECQL4, RELB, RFC2, RFC3, RFC4, RFLNB, RFPL1, RFWD3, RGMB, RGS11, RGS17, RGS3, RIN2, RIN3, RIPK4, RLN1, RLN2, RMI1, RNASEH2A, RNASEH2B, RNASEL, RNF103, RNF138, RNF19A, RNLS, ROM1, RPA2, RPIA, RPS19, RPS6KA1, RPS6KA3, RRAS, RRM2, RTKN2, RTN2, RTTN, RUMY4, RUNX1, S100A10, S100P, SAA1, SAA2, SACK1D, SACK1E, SAMD13, SAMD9, SASS6, SCARA3, SCLT1, SCML2, SCN1B, SCUBE2, SDCBP2, SDK1, SEC14L1, SEC14L2, SECTM1, SERINC2, SERPINA3, SERPINB8, SERPINI1, SESN1, SGO1, SGO2, SH2D4A, SH3BGRL, SH3GLB1, SH3TC1, SH3YL1, SHC2, SHCBP1, SHISA4, SHROOM2, SI, SIPA1L2, SIVA1, SKA1, SKA2, SKA3, SKP2, SLA2, SLC10A7, SLC15A2, SLC16A14, SLC16A5, SLC17A5, SLC18B1, SLC25A19, SLC25A20, SLC25A4, SLC26A3, SLC27A1, SLC29A1, SLC2A14, SLC2A3, SLC2A4, SLC31A2, SLC39A11, SLC41A1, SLC41A2, SLC43A1, SLC44A1, SLC44A4, SLC45A2, SLC4A11, SLC66A1, SLC67A1, SLC6A3, SLC7A2, SLC9D1, SLITRK3, SMAGP, SMC2, SMC4, SMOX, SNAI2, SNAI3, SNAPC1, SNCG, SNX25, SNX33, SOCS2, SOX9, SP140L, SP4, SPAG1, SPAG5, SPC24, SPC25, SPDL1, SPECC1, SPRING1, SRRM3, SSX2, SSX4, ST6GALNAC1, ST7, STAP2, STARD4, STAT5A, STEAP4, STIL, STK17B, STMN1, SULF2, SULT1C2, SUV39H1, SUV39H2, SYNGR3, SYNPO2L, TACC3, TANC1, TBC1D1, TBC1D2, TBC1D8, TBX15, TBXAS1, TCF19, TCIM, TCOF1, TEAD4, TEDC2, TERT, TFAP4, TG, TGFB2, TGFB3, TGFBR2, TGM2, TGM3, TGM4, THOC1, TICRR, TIMM21, TIPARP, TJP3, TK1, TLCD4, TLR3, TM4SF1, TMC4, TMC6, TMCC3, TMEM100, TMEM102, TMEM106B, TMEM107, TMEM121B, TMEM201, TMEM37, TMEM79, TMEM87B, TMPO, TMPRSS11E, TMPRSS2, TMSB15A, TMT1A, TNF, TNFAIP3, TNFRSF12A, TNFSF13, TNFSF15, TONSL, TOP2A, TOPBP1, TOR1AIP1, TOR1AIP2, TOX3, TP53INP2, TPBG, TPD52L1, TPX2, TRAIP, TRANK1, TREX1, TRIM13, TRIM38, TRIM48, TRIM56, TRIM59, TRIP13, TROAP, TRPV6, TSKU, TSPAN31, TTC39A, TTC39C, TTK, TUB, TUBB6, TYMS, UBE2C, UBE2T, UBE3D, UBR7, UBTD1, UCK2, UGT1A1, UGT2B15, UGT2B17, UHRF1, UNG, URB2, USP1, VAMP5, VIM, VPS13A, VRK1, VSTM2L, VWA5A, WBP1L, WDFY2, WDHD1, WDR62, WDR76, WIPI1, WNT7B, WNT9A, WRAP53, WSB1, XKR5, XRCC2, XRCC3, ZFP36, ZGRF1, ZNF165, ZNF324B, ZNF367, ZNF462, ZNF530, ZNF551, ZNF695, ZNF718, ZWILCH, ZWINT, ZYX
Column: 1476-4598-10-58-S6.XLSX-with_hormone_RE-GENE_SYMBOL
Caption: that many of the genes have canonical response elements in their promoters (additional file **6**)  Additional file 6Differentially regulated mRNAs by T and 1,25(OH)2D3 in LNCaP cells after 48 h of treatment. Down regulated mRNAs are shaded in green and up regulated mRNAs are shaded in red. The presence (1) or absence (0) of hormone response elements are indicated based on the in silico searches for androgen response elements (AREs) and/or vitamin D response elements (VDREs) in the promoters of T and 1,25(OH)2D3 responsive genes identified from microarray analysis  Click here for file

Genes (20): AR, BRCA1, CACNG4, CCNA2, CCNB2, CDC20, CXCR4, CYP2U1, DGKH, E2F1, EGFR, GADD45G, GAPDH, GMNN, HPGD, ITPR1, KCNMB4, STK17B, TMPRSS2, TRPV6
Column: 1476-4598-10-58-S9.XLSX-Sheet1-Gene_Name
Caption: incubated for 10 min at 25°C, 1 h at 37°C and 5 min at **9**  Additional file 9Sequence of Primers used for qPCR  Click here for file

Paper: PMC3112430
